Paper: PMC5896562 (part 12 of 67)
Gene lists read by software from the paper's tables and supplementary files (Rummagene). Names were converted to human gene symbols, whatever the organism studied; row order is not kept.

Column: NIHMS882515-supplement-Supp_Table_4.xlsx-GSEA_Genesets_Analyzed-MRPS30
Caption: to annotate differentially enriched biological pathways (Fig. 2b, c, Extended Data Fig. 4, and **Supplementary Table 4a–f**)
Genes (2099): A2M, AARS1, ABCA7, ABCB10, ABCC5, ABHD5, ABI2, ACAA2, ACACA, ACADM, ACADS, ACADVL, ACAN, ACAT1, ACD, ACSL4, ACSS1, ACTG1, ACTL6A, ACTN1, ACTN4, ACTR3, ACY1, ADAM12, ADAP1, ADCK2, ADCY2, ADCY3, ADCY6, ADCY7, ADH5, ADM, ADORA2B, ADPRM, ADRB2, ADSS2, AEBP1, AEBP2, AEN, AFAP1L2, AGAP1, AGER, AGFG1, AGGF1, AGO2, AHR, AHSA1, AIG1, AIMP1, AKAP12, AKAP13, AKAP9, AKIP1, AKR1B1, AKR7A3, AKT1, AKT1S1, AKT3, AKTIP, ALCAM, ALDH18A1, ALDH2, ALDH3A2, ALDH9A1, ALG3, ALOX15, AMBRA1, AMD1, AMIGO1, AMOT, AMZ2, ANAPC1, ANAPC10, ANAPC11, ANAPC7, ANG, ANGPTL2, ANGPTL4, ANK3, ANKH, ANKRD36B, ANKRD7, ANKS1B, ANP32E, ANXA1, ANXA11, ANXA2, AOPEP, AP1S2, AP2B1, AP3M1, APBB2, APC, APH1A, APLP1, APMAP, APOC1, APOC2, APP, AQP6, ARAF, ARF1, ARF5, ARF6, ARFGAP3, ARFGEF1, ARFGEF2, ARFGEF3, ARHGAP1, ARHGAP15, ARHGDIB, ARHGEF10, ARHGEF10L, ARHGEF2, ARHGEF7, ARID1A, ARID1B, ARK2N, ARL16, ARL3, ARL4A, ARL6IP6, ARMC1, ARMCX3, ARNT, ARNT2, ARPC5L, ARPP19, ARVCF, ASAP1, ASB9, ASL, ASNS, ASS1, ATAD2, ATAD2B, ATF2, ATF3, ATF6, ATF7, ATG4A, ATM, ATP1B1, ATP2C1, ATP5F1A, ATP5F1C, ATP5IF1, ATP6AP1, ATP6V0D1, ATP6V0E2, ATP6V1B2, ATP6V1D, ATP7A, ATR, AURKA, AUTS2, AVEN, AZGP1, AZIN1, B2M, B3GALNT1, B3GAT3, B4GALNT1, BACE2, BAD, BAG4, BAIAP2, BAIAP2L1, BAMBI, BARD1, BAX, BBC3, BCAP31, BCAS2, BCAT1, BCAT2, BCCIP, BCKDHA, BCL10, BCL2, BCL2L1, BCL2L11, BCL2L2, BCL6, BCLAF3, BCOR, BCR, BDH1, BHLHE40, BICD1, BID, BIRC3, BLCAP, BMAL2, BMP2, BMPR1A, BMPR1B, BMPR2, BNIP3, BOD1L1, BRAP, BRCA1, BRCA2, BRD3, BRMS1, BRPF3, BSG, BTF3, BTG1, BTG2, BTG3, BUB1, BUD31, C1GALT1, C1QBP, C1R, C1orf56, C2, C5, CA11, CALCOCO1, CALCOCO2, CALD1, CALM3, CALR, CAMK2D, CANX, CAP1, CAPG, CAPN15, CAPS, CARD8, CARM1, CARS1, CASP3, CASP4, CASP7, CASP8AP2, CASP9, CAV2, CBLB, CBS, CBX4, CBY1, CCDC148, CCDC88A, CCDC88C, CCN1, CCN2, CCNB1, CCND1, CCND3, CCNE1, CCNE2, CCNG2, CCNH, CCNT1, CCNT2, CCT3, CCZ1, CD22, CD276, CD320, CD46, CD55, CD59, CD70, CD81, CD83, CDC14A, CDC20, CDC25B, CDC34, CDC42, CDC42BPG, CDC42EP1, CDC42EP3, CDC42EP4, CDC6, CDC7, CDCA3, CDCA8, CDH1, CDH11, CDH19, CDH2, CDH3, CDIP1, CDK1, CDK11B, CDK16, CDK19, CDK2AP2, CDK4, CDK5R1, CDK9, CDKAL1, CDKL3, CDKN1A, CDKN2A, CDR2L, CDS1, CDT1, CEBPB, CEBPD, CEBPG, CELSR2, CENPB, CENPC, CENPE, CENPF, CENPN, CENPU, CENPV, CFAP70, CFL1, CGAS, CHAC1, CHCHD10, CHD1, CHD2, CHD3, CHD4, CHEK1, CHEK2, CHMP1A, CHMP1B, CHMP4A, CHMP7, CHN2, CHORDC1, CHRM1, CHST15, CHSY3, CHUK, CISD3, CITED1, CIZ1, CKAP4, CKB, CKLF, CKS1B, CLCN3, CLCN5, CLDN14, CLIC4, CLIP1, CLN8, CLNS1A, CLPTM1, CLPTM1L, CLPX, CNOT6L, CNPY4, COL15A1, COL16A1, COL18A1, COL2A1, COL4A5, COL5A2, COL8A2, COMMD3, COMMD6, COPB2, COX11, COX15, COX5B, COX6A1, COX8A, CPED1, CPSF6, CPT1A, CPT2, CRADD, CRB3, CREB1, CREB3, CREBBP, CREBL2, CREBZF, CRIM1, CRIP1, CRIP2, CRKL, CRLS1, CROT, CRY1, CRYAB, CS, CSE1L, CSF1, CSNK1D, CSNK1E, CSNK2A1, CSNK2A2, CSPG5, CSRP1, CSRP2, CST3, CSTF1, CSTF2, CTBP1, CTC1, CTCF, CTDNEP1, CTNNA1, CTNNAL1, CTNND1, CTNS, CTPS1, CTSA, CTSB, CTSC, CTSF, CTSL, CTTN, CUL3, CWC22, CXADR, CXCR4, CYB5B, CYB5R1, CYCS, CYP26B1, CYP27B1, CYP2J2, D2HGDH, DAAM1, DAB2, DAB2IP, DAG1, DAXX, DBF4, DBP, DCAF5, DCT, DCTN1, DCTN2, DCTN3, DDB2, DDIT3, DDT, DDX10, DDX21, DDX23, DDX39A, DDX41, DDX46, DEGS1, DEK, DENND2B, DENND4B, DEPDC1, DEPDC1B, DEPTOR, DERL1, DERL2, DESI2, DEXI, DFFB, DGKA, DGKD, DGKE, DGKH, DGKQ, DGUOK, DHCR24, DHCR7, DHFR, DHRS1, DHRS7, DHX16, DHX38, DIRAS1, DISP1, DKK3, DLAT, DLG1, DLGAP5, DMD, DMWD, DNA2, DNAJA1, DNAJB1, DNAJB11, DNAJB2, DNAJB5, DNAJB6, DNAJB9, DNAJC6, DNAJC9, DNASE2, DNM1, DNM2, DNMBP, DNMT1, DOCK4, DOLPP1, DONSON, DOT1L, DPH3, DPY19L1, DPYSL3, DRAP1, DTL, DTNA, DTYMK, DUSP12, DUSP2, DUSP3, DUSP5, DUSP6, DUT, DVL1, DVL2, DYNC1I1, DYNC1LI1, DYNC2LI1, DYNLT3, DYRK1A, DYRK2, DYRK3, DYSF, E2F3, ECE1, ECH1, ECHDC2, ECI2, ECM1, ECT2, EDC4, EDNRB, EEA1, EEF1B2, EFNA1, EHMT1, EID1, EID2, EIF2A, EIF2AK1, EIF2AK2, EIF2AK3, EIF2B1, EIF2S2, EIF3C, EIF3E, EIF3F, EIF3G, EIF3L, EIF3M, EIF4H, ELF1, ELK1, ELK3, ELMO1, ELP6, EMC6, EMILIN3, EML4, ENC1, ENDOD1, ENO2, ENO3, ENPP1, ENPP2, ENTREP3, EP300, EPHB3, EPHB4, EPHX2, EPOR, EPS8, ERBB2, ERBB3, ERCC1, ERCC3, ERCC4, ERCC6, ERGIC2, ERGIC3, ERI2, ERO1A, ERO1B, ETF1, ETFA, ETS1, ETS2, EVC, EVI2A, EVL, EWSR1, EXO1, EXOC1, EXOC2, EXOSC2, EXOSC3, EXOSC7, EXOSC9, EXPH5, EXT1, EXTL2, EZH1, EZR, FAABTP, FAAH, FABP6, FADS1, FAIM2, FAM110C, FAM193A, FAM234B, FAM3A, FANCI, FAR2, FARP1, FARS2, FASN, FBP1, FBRS, FBXL2, FBXL5, FBXO15, FBXO21, FBXW11, FBXW2, FBXW4, FBXW8, FDFT1, FDXACB1, FDXR, FEN1, FEZ2, FGD1, FGD4, FGD6, FGF7, FGFR2, FGFR3, FGFRL1, FGL2, FHL1, FHL2, FKBP4, FKBPL, FKTN, FLYWCH2, FOS, FOSB, FOSL1, FOXK2, FOXN3, FOXO1, FOXO4, FOXP4, FREM2, FSCN1, FSTL1, FTH1, FTL, FUBP1, FURIN, FXN, FYN, FZD2, FZD4, FZD7, FZR1, G6PC3, GAB1, GABARAP, GABARAPL1, GABBR1, GABPB1, GABPB2, GABRA3, GAD1, GADD45B, GALK2, GALM, GALNS, GALNT4, GALNT5, GALT, GAPDH, GAR1, GAS1, GAS2, GAS7, GATD3, GBP1, GCDH, GCLC, GCLM, GCN1, GCNT2, GDF9, GDI2, GET1, GGA2, GGA3, GINS2, GJB1, GJC1, GLCCI1, GLCE, GLG1, GLI4, GLO1, GLRB, GLRX3, GLUD1, GLUL, GM2A, GMDS, GMFG, GMNN, GMPPB, GNA12, GNAI1, GNAI3, GNB1, GNB2, GNB3, GNB5, GNG11, GNG12, GNG2, GNPNAT1, GNRH1, GOLIM4, GOLM1, GOSR2, GPAM, GPAT4, GPC1, GPD1, GPR137C, GPR158, GPR173, GPR37, GPRASP1, GPRASP3, GPS1, GPSM3, GPX1, GPX3, GPX4, GRB10, GRB2, GREB1, GRHPR, GRIA4, GRIK2, GRK2, GRK4, GRN, GRSF1, GSDME, GSK3A, GSK3B, GSN, GSPT1, GSTA1, GTF2A1, GTF2A2, GTF2F2, GTF2H1, GTF2H3, GTF3C3, GTF3C4, GUK1, GULP1, GUSB, H1-10, H1-2, H2AC20, H2AC6, H2AX, H2AZ2, H2BC21, H2BC5, H3C10, H3C4, H3C8, H4C11, H4C4, H4C9, HACD3, HACL1, HADHB, HAPLN3, HAS2, HAUS1, HBEGF, HBP1, HDAC10, HDAC2, HDAC6, HDAC9, HDGFL3, HEATR3, HERC1, HESX1, HEXA, HEXB, HEXIM1, HEXIM2, HEY1, HEY2, HIBADH, HIF1A, HIP1, HIPK1, HIPK2, HIVEP3, HK2, HLA-DMA, HLA-DPB1, HLA-E, HLA-F, HLF, HMG20A, HMGA1, HMGB1, HMGB2, HMGCR, HMGN1, HMGXB4, HMMR, HNRNPA1, HNRNPA3, HNRNPC, HNRNPK, HNRNPLL, HNRNPU, HNRNPUL1, HOMER1, HOMER2, HOXA11, HPCAL1, HPRT1, HRAS, HS2ST1, HS3ST3B1, HS6ST1, HSD17B11, HSD17B4, HSD17B6, HSD3B7, HSP90AA1, HSPA13, HSPA1A, HSPA1B, HSPA4, HSPA4L, HSPA5, HSPB1, HSPD1, HSPH1, HUS1, IARS1, ICAM1, ICAM3, ICMT, ID1, ID2, ID3, IDH3A, IER2, IFI30, IFI35, IFI6, IFIT2, IFITM1, IFITM3, IFNAR2, IFT52, IFT70A, IGF2BP2, IGF2BP3, IGF2R, IGFBP2, IGFBP4, IGFBP5, IGFBP7, IKBKB, IKBKE, IKBKG, IL12RB2, IL13RA1, IL16, IL17RC, IL23A, IL4R, IL6R, IMPDH2, INO80C, INPP4B, INPP5K, IP6K1, IPO7, IQGAP3, IRAK1, IREB2, IRF1, IRF3, IRS1, IRS2, IRX5, ISG15, ISG20, ITGA2, ITGA6, ITGAV, ITGB1BP1, ITGB5, ITGB6, ITGB8, ITPKB, ITPR1, ITSN1, JARID2, JKAMP, JPT1, JUN, JUNB, JUND, JUP, KAT2A, KATNB1, KCNAB3, KCNH2, KCNIP2, KCNJ10, KCNJ3, KCNK1, KCNN4, KCNQ5, KCTD11, KCTD20, KCTD5, KDELR1, KDM2A, KDM4B, KDM5B, KHSRP, KIAA2013, KIF1A, KIF20A, KIF2C, KIF4A, KLF11, KLF12, KLF5, KLHL21, KLHL29, KLHL5, KPNA2, KPNA3, KPNA6, KRAS, KRT18, LAMA2, LAMA3, LAMA4, LAMB1, LAMC1, LAMTOR2, LARGE1, LARP6, LCLAT1, LCP1, LDHA, LDHB, LDLR, LEMD3, LEPR, LGALS1, LGALS3, LHFPL2, LHFPL6, LIAS, LIF, LIFR, LIG1, LIG3, LIMCH1, LIMK1, LITAF, LIX1L, LLGL2, LMAN1, LMNA, LMNB1, LOX, LPAR4, LPP, LRCH3, LRCH4, LRP8, LTB4R, LY6E, LYN, LZTR1, MAD1L1, MAD2L1, MAD2L2, MAGEA6, MAGED1, MAGI2, MAMDC2, MAML3, MAN1B1, MAN1C1, MAP1B, MAP2K2, MAP2K7, MAP3K10, MAP3K13, MAP3K7, MAP3K8, MAP4K1, MAP4K5, MAPK1, MAPK10, MAPK13, MAPK3, MAPK4, MAPK6, MAPK8, MAPK9, MAPKAP1, MAPKAPK2, MAPT, MARCKS, MARCKSL1, MARF1, MARK4, MATN2, MAZ, MBD1, MBNL1, MBP, MBTPS1, MCEE, MCFD2, MCL1, MCM4, MCM5, MCM8, MCM9, MCTP1, MCTS1, MCUB, MDFI, MDH2, MDK, MDM2, ME3, MECP2, MED1, MED12, MED13, MED13L, MED17, MED22, MED4, MED6, MEF2C, MEIS2, MELK, METAP1D, METTL1, METTL13, METTL21A, METTL6, METTL8, MGAT2, MGAT4B, MGLL, MGST1, MGST3, MIA, MIA3, MICALL1, MICB, MICU1, MINDY1, MITF, MKI67, MLF1, MLH1, MLLT1, MLST8, MMP15, MMP16, MMP17, MNAT1, MORF4L2, MR1, MRE11, MRPL15, MRPL19, MRPL36, MRPS10, MRPS11, MRPS12, MRPS28, MSH2, MSH3, MSH6, MSN, MSRA, MSTO1, MT1X, MT2A, MTA1, MTF1, MTFMT, MTHFD2, MTIF2, MTMR6, MTOR, MTRF1, MTUS1, MTX1, MUTYH, MVK, MXD4, MYB, MYBBP1A, MYD88, MYEF2, MYG1, MYH10, MYL6B, MYLIP, MYLK, MYNN, MYO1E, MYO5B, MYO6, MYO9B, MYOT, N4BP1, N4BP2L2, NAA10, NAA15, NAB1, NAB2, NACC2, NADK, NAGK, NAP1L1, NAPA, NAPG, NARS1, NASP, NAT1, NAV1, NAV3, NCAPG, NCBP2, NCK1, NCKIPSD, NCOA1, NDRG1, NDUFA13, NDUFA2, NDUFB2, NDUFB4, NDUFB6, NDUFB8, NECAB3, NECTIN2, NEDD8, NEK4, NEK7, NELFB, NEU1, NF2, NFAT5, NFATC1, NFATC2, NFIA, NFIB, NFIL3, NFKB1, NFKB2, NFKBIA, NFKBIB, NFKBIZ, NFYA, NFYC, NHERF1, NID1, NIT2, NKX3-1, NKX6-1, NLGN1, NLRC5, NME1, NME2, NME3, NMRK1, NMT1, NNT, NONO, NOP53, NOP58, NOTCH3, NOTCH4, NPM1, NPNT, NPRL2, NQO1, NR2F6, NR3C1, NR4A1, NR4A2, NR4A3, NR6A1, NRAS, NRBF2, NRN1, NRP2, NSDHL, NSF, NSMF, NT5E, NUB1, NUCB2, NUDC, NUP107, NUP153, NUP210, NUP214, NUP37, NUP62, NUSAP1, NUTF2, OCRL, ODC1, OPA1, OPHN1, ORC4, OSMR, OSTF1, P2RX5, P2RX7, P4HA1, P4HB, PABIR2, PAFAH2, PAG1, PAK1, PAK2, PAK4, PALM2AKAP2, PAM, PAPLN, PAPSS1, PAQR3, PARD3, PARP1, PAWR, PAX8, PAXIP1, PBX3, PCBD1, PCDH1, PCDH18, PCDH7, PCF11, PCGF2, PCGF3, PCM1, PCNA, PCSK7, PCYT1B, PDCD2, PDE4C, PDE7A, PDE7B, PDGFA, PDGFC, PDGFRL, PDIA3, PDIA4, PDK1, PDK3, PDK4, PDSS1, PEA15, PEBP1, PEG10, PELI3, PER1, PERP, PEX11B, PEX13, PEX16, PEX3, PEX7, PFN1, PFN2, PGD, PGF, PGK1, PGM2L1, PGM3, PHACTR2, PHB1, PHC1, PHETA1, PHF1, PHF20L1, PHIP, PHKA1, PHKA2, PHKB, PHLDA1, PHLPP1, PI4KB, PIAS1, PIAS2, PIDD1, PIEZO1, PIGF, PIGO, PIGT, PIGU, PIH1D2, PIK3C2A, PIK3C3, PIK3CA, PIK3CB, PIK3R2, PIK3R3, PIK3R4, PIM1, PIP4K2A, PIP5K1A, PIR, PITPNA, PITPNC1, PIWIL4, PKD2, PKIA, PKIG, PKM, PKP2, PLA2G12A, PLAA, PLAUR, PLCB1, PLCB4, PLCE1, PLCG1, PLD1, PLEKHA2, PLEKHF2, PLEKHG3, PLEKHM2, PLIN2, PLK2, PLK4, PLOD1, PLP1, PLP2, PLPP3, PLPPR5, PLXNA1, PLXNC1, PM20D2, PMM1, PMP22, PMPCA, PNISR, PNKP, PNMA8A, PNN, PNP, PNPLA8, PNRC1, PODXL, POLA1, POLA2, POLB, POLD1, POLD2, POLD4, POLE, POLG, POLR1D, POLR2A, POLR2B, POLR2E, POLR2H, POLR2J, POLR2K, POLR2L, POLR2M, POLR3D, POLR3K, POSTN, PPARD, PPARGC1A, PPARGC1B, PPFIA4, PPFIBP2, PPIA, PPIF, PPM1D, PPM1F, PPP1CA, PPP1CB, PPP1CC, PPP1R15B, PPP2CA, PPP2CB, PPP2R1A, PPP2R1B, PPP2R3A, PPP2R5C, PPP2R5D, PPP4C, PPRC1, PPT1, PQBP1, PRCP, PRDX1, PRDX2, PRICKLE4, PRIM2, PRKAB2, PRKAR1A, PRKCA, PRKCI, PRKD1, PRKD3, PRKX, PRMT2IP, PRMT5, PRNP, PRPF6, PRPSAP1, PRR11, PRRC1, PRRX1, PSAP, PSEN1, PSEN2, PSENEN, PSMA1, PSMA3, PSMA4, PSMB10, PSMB2, PSMB3, PSMB4, PSMB5, PSMB7, PSMB8, PSMB9, PSMC1, PSMC3, PSMC4, PSMC6, PSMD1, PSMD14, PSMD2, PSMD3, PSMD4, PSMD5, PSMD7, PSMD8, PSME2, PSMF1, PSMG4, PSPH, PSTPIP2, PTBP1, PTBP2, PTK2, PTK7, PTP4A1, PTP4A3, PTPN11, PTPN13, PTPN2, PTPRCAP, PTPRE, PTPRF, PTPRK, PTPRO, PTPRZ1, PTTG1, PVR, PXN, PYGB, PYGM, QDPR, QSOX1, RAB1A, RAB22A, RAB27A, RAB2A, RAB31, RAB33A, RAB38, RAB4B, RAB5C, RAB6A, RABGAP1L, RAC1, RAC3, RAD1, RAD21, RAD50, RAD51, RAD51B, RAD51D, RADX, RAF1, RAMP1, RANBP10, RAP1GAP2, RAPH1, RASD2, RASGRP1, RASSF5, RB1, RBBP4, RBBP8, RBM12, RBM3, RBMS1, RBMS3, RBPMS, RBX1, RCC2, RCHY1, RCN1, RDX, RECQL, REEP5, REEP6, RELA, RERG, RETREG1, REXO2, RFC1, RFC2, RFC3, RFC4, RGMB, RGS19, RGS2, RGS3, RHEB, RHOB, RHOC, RHOT2, RIGI, RIOX2, RIT1, RLBP1, RMND5A, RNASE1, RNASEH2C, RNASEL, RNF14, RNF144A, RNF144B, RNF145, RNF182, RNF5, RNF7, ROBO1, ROCK1, ROCK2, ROGDI, ROPN1B, RPA1, RPA2, RPA3, RPA4, RPAP2, RPL17, RPL18, RPL18A, RPL19, RPL27A, RPL30, RPL36, RPL5, RPL8, RPP30, RPRD1B, RPS12, RPS14, RPS18, RPS2, RPS23, RPS26, RPS4X, RPS6, RPS6KB2, RPS7, RRAGD, RRBP1, RREB1, RRM2, RRP12, RRP1B, RRP8, RSAD1, RSRC2, RSRP1, RTL6, RTP4, RUNX1, RUVBL1, RWDD2B, RXRG, RYBP, S100A1, S100A13, S100A4, S100B, S1PR5, SACK1D, SACS, SAMD10, SAMHD1, SAR1B, SCAF11, SCAP, SCARB1, SCD, SCFD1, SCLY, SCP2, SCRG1, SCRN1, SCUBE2, SDAD1, SDC1, SDC2, SDC4, SDCBP, SDHA, SDHB, SEC11A, SEC23A, SEC61A1, SEC61A2, SEC61B, SEC63, SECISBP2L, SEL1L, SELENBP1, SELENOW, SELL, SEMA3B, SEMA3D, SEMA3E, SEMA6A, SERF2, SERINC1, SERINC2, SERINC5, SERPINA5, SERPINE2, SERPINH1, SERPINI1, SERTAD1, SESN2, SESN3, SFPQ, SFRP1, SFRP2, SGCE, SGF29, SGK1, SGO1, SGPL1, SH2B3, SH3BGRL2, SH3BGRL3, SH3YL1, SHC1, SHCBP1, SHFL, SHMT2, SHROOM3, SIAH1, SIAH2, SIK3, SIPA1, SIRPA, SKA2, SKIL, SLC11A2, SLC12A2, SLC12A6, SLC12A9, SLC16A14, SLC19A2, SLC1A5, SLC20A1, SLC20A2, SLC22A23, SLC25A10, SLC25A12, SLC25A24, SLC25A26, SLC25A29, SLC25A3, SLC25A4, SLC27A1, SLC27A2, SLC29A3, SLC2A1, SLC2A10, SLC2A3, SLC2A4, SLC30A1, SLC30A5, SLC31A1, SLC35A5, SLC37A4, SLC38A2, SLC38A3, SLC39A10, SLC39A8, SLC3A2, SLC44A2, SLC48A1, SLC6A8, SLC7A11, SLCO4A1, SLIT2, SLU7, SMAD3, SMAD5, SMARCA5, SMARCE1, SMC4, SMC5, SMG1, SMPD2, SMPDL3B, SMS, SMTN, SMTNL2, SMURF1, SNAP25, SNAPIN, SNRK, SNRNP27, SNRNP70, SNRPA, SNRPA1, SNRPB, SNRPD2, SNRPF, SNRPG, SNW1, SNX1, SNX24, SNX5, SNX7, SOAT1, SOBP, SOCS2, SOD1, SOD2, SON, SORBS2, SORBS3, SORT1, SOS1, SOS2, SOX1, SOX4, SOX6, SP3, SPAG5, SPAG8, SPAG9, SPATS2L, SPC25, SPECC1L, SPEN, SPHK2, SPP1, SPRED1, SPRY1, SPTBN1, SPTLC2, SQOR, SQSTM1, SRA1, SRC, SRD5A1, SRD5A3, SREBF1, SRF, SRGN, SRM, SRP9, SRPK1, SRPX, SRSF1, SRSF2, SRSF4, SRSF6, SSB, SSBP1, SSH2, SSR1, SSR3, SSX2IP, ST3GAL4, ST6GALNAC2, ST6GALNAC4, STARD10, STARD4, STAT1, STC1, STK17A, STK24, STK38L, STK4, STMN1, STOM, STRADB, STRN3, STUB1, STX10, STX12, STX5, STX7, SUB1, SUMF2, SUN1, SUN2, SUPT5H, SURF1, SUZ12, SYMPK, SYNCRIP, SYNE2, SYNJ1, SYTL2, SYVN1, TAB1, TAF1, TAF1D, TAF5, TAF6L, TAF9, TAGLN2, TALDO1, TANK, TARDBP, TBC1D8, TBL1X, TBL3, TCF4, TCIRG1, TCP1, TDP1, TEAD4, TECR, TENT2, TENT4A, TERF1, TET1, TFAP4, TFDP1, TFDP2, TFR2, TFRC, TGFA, TGFB1I1, TGFB3, TGFBR1, TGFBR2, TGIF1, THBS1, THBS2, THBS4, THRAP3, TIAL1, TIAM1, TIMELESS, TIMM23, TIMM8B, TIMP1, TIMP2, TIMP3, TJP1, TK1, TLE3, TLE5, TLE6, TLNRD1, TM4SF1, TMCO4, TMEM147, TMEM176B, TMEM179B, TMEM248, TMEM268, TMEM35B, TMEM38B, TMEM68, TMEM97, TMPO, TMSB10, TMSB4X, TMTC2, TNC, TNFAIP1, TNFAIP3, TNFAIP6, TNFRSF12A, TNFRSF21, TNIP1, TOM1L1, TOMM70, TOP1MT, TOP2A, TOPORS, TOR1AIP2, TP53, TP53BP2, TP53I11, TPD52, TPI1, TPM1, TRAF1, TRAF3, TRAF6, TRAFD1, TRAM1, TRAT1, TRIB2, TRIM22, TRIM25, TRIM28, TRIM36, TRIM39, TRIM9, TRIO, TRIP12, TRIP13, TRNP1, TRPC1, TRPS1, TSC1, TSC22D1, TSC22D2, TSLIG3B, TSNARE1, TSNAX, TSPAN13, TSPAN14, TTC1, TTC39A, TTF2, TTK, TUBA1A, TUBB2A, TUBB3, TUBGCP3, TUBGCP4, TUBGCP5, TUFM, TUT4, TXNL4A, TXNRD1, TXNRD3, TYRO3, TYRP1, UACA, UAP1, UBA3, UBA5, UBA7, UBC, UBD, UBE2C, UBE2D2, UBE2D3, UBE2D4, UBE2I, UBE2J1, UBE2N, UBE2O, UBE2T, UBE2V1, UBXN2A, UBXN8, UCHL1, UCHL5, UCP2, UCP3, UGCG, UGGT2, UHMK1, UHRF2, ULBP2, UNC119, UNC119B, UPF1, UPP1, UQCR11, UQCRC1, UQCRFS1, USP1, USP16, USP36, USP4, USP5, USP7, UTP23, UXS1, UXT, VAPA, VARS1, VARS2, VASH1, VASP, VAT1, VCAN, VCL, VEGFA, VHL, VIM, VIPAS39, VLDLR, VPS13C, VPS37C, VWA1, VWA5A, VWF, WASF3, WBP11, WBP4, WDR1, WDR43, WDR45, WEE1, WIPF1, WSB1, XPC, XPO7, XYLT1, YBX3, YEATS4, YES1, YIPF5, YRDC, YWHAE, YWHAH, YWHAQ, YWHAZ, ZBED4, ZBTB18, ZBTB43, ZC3H12C, ZEB2, ZFP36L1, ZFP36L2, ZFP90, ZFX, ZMIZ1, ZMPSTE24, ZMYM2, ZNF141, ZNF185, ZNF239, ZNF347, ZNF384, ZNF415, ZNF43, ZNF641, ZNF721, ZNF746, ZNF799, ZNF823, ZPR1, ZSCAN18, ZWINT, ZYX
